Paper: PMC5356409
Source: Rummagene, which extracts columns of genes from supplementary tables. Genes are given as human symbols even where the study used another organism, and not in the table's order.

Column: 12575_2017_Article_51.nxml--DNA_methylation
Caption: tumor dynamics. Persistence of ctDNA in blood after surgery is associated with poor prognosis [**3**]  Methylation of DNA from liquid biopsy as biomarkers for lung cancer prognosis and predictionSHOX2RARB2/RASSF1ARARB2RASSF1A/APCDCLK1BRMS1SOX17SFNCHFRsmoCpGsAPC/RASSF1A/CDH13/CDKN2A
Genes (6): CHFR SHOX2 SFN DCLK1 BRMS1 SOX17
